Paper: PMC6189845
Gene lists read by software from the paper's tables and supplementary files (Rummagene). Names were converted to human gene symbols, whatever the organism studied; row order is not kept.

Column: WJG-24-4412.nxml--Gene
Caption: a panel of 409 cancer-related genes in these tumors identified three germline mutations (BAI3 p.S3**1**)  Single nucleotide variants and short insertion/deletions in benign and malignant gastric polyps, and jejunal gastrointestinal stromal tumor identified in a comprehensive cancer panel sequencing screen containing 409 cancer-related exonsBenign polypHyperplastic polyp1.5 cm1FANCA1BAI31RPS6KA2TET1GNASSMAD4CTNNB1PLEKHG5BAI3P53KITPSIP1BCL9NKX2-1
Genes (11): ADGRB3, BCL9, CTNNB1, GNAS, KIT, NKX2-1, PLEKHG5, PSIP1, SMAD4, TET1, TP53
